Paper: PMC4047192
Source: Rummagene, which extracts columns of genes from supplementary tables. Genes are given as human symbols even where the study used another organism, and not in the table's order.

Column: v1.xml-Table_2-Gene
Genes (16): ABCA8, ANLN, ASPA, C21orf91, CTNNA3, EVI2A, GLDN, ITGA2, KLK6, LGR5, LRP2, RASGRP1, SLC5A11, SPP1, ST18, TMEM63A
